Paper: PMC11223801
Source: Rummagene, which extracts columns of genes from supplementary tables. Genes are given as human symbols even where the study used another organism, and not in the table's order.

Column: btae349.nxml-Table_12-Protein
Genes (5): CCND1, IL1B, IL6, MTHFR, VEGFA

Column: btae349.nxml-Table_13-Protein
Genes (5): CYP1A1, DRD5, OPRM1, SHBG, UGT1A8
